Paper: PMC6914924
Gene lists read by software from the paper's tables and supplementary files (Rummagene). Names were converted to human gene symbols, whatever the organism studied; row order is not kept.

Column: DM2019-3917040.nxml--Gene
Caption: PEX13 in total as active covariates to calculate the risk score (Figure 2 and **Table 1**)  Univariate Cox regression analysis and LASSO regression coefficients of 8 genes generated by LASSO regression analysisABCD1ACADSBCELCPT2GCDHNUDT19PCCAPEX13
Genes (8): NUDT19 PEX13 CPT2 ABCD1 PCCA ACADSB CEL GCDH
